Source: Rummagene, which extracts columns of genes from supplementary tables. Genes are given as human symbols even where the study used another organism, and not in the table's order.

Genes (17): SAMD8, TIPE2, G0S2, PI4K2A, ETNK1, LBR, ST8SIA1, ACADM, ACOT13, INSIG1, IDI1, PTS, GABARAPL1, CYP51A1, CHKA, ACSL1, PLD1
Column: Supplementary_Data.xlsx-Sheet2-Table_SII_Model_feature_gene_ranking_table

Paper: PMC11391184
